Source: Rummagene, which extracts columns of genes from supplementary tables. Genes are given as human symbols even where the study used another organism, and not in the table's order.

Genes (49): GATA1, SLC25A39, TNS1, XK, SLC25A37, VCF1, GSPT1, GMPR, STRADB, ADIPOR1, SLC4A1, RAB2B, FECH, FKBP8, GYPC, MIMS2, TRIM58, TSPAN5, HAGH, GLRX5, AP2A1, ASCC2, UBXN6, SELENBP1, RPIA, DMTN, TENT5C, MPP1, GUK1, RNF10, CDC34, RILP, SIAH2, DCAF12, BCL2L1, PPM1A, MXI1, MKRN1, TRIM10, MFSD2B, SLC6A8, SPTB, EPB42, TMEM63B, YBX3, RIOK3, RBM38, SLC1A5, HDGF
Column: hip_buttsetal_firstlook_suppsep32024_bbae470.pdf-8-Symbol

Genes (50): TNS1, STRADB, SIAH2, HAGH, TRIM10, ALAS2, BCL2L1, RAB2B, GUK1, FKBP8, TRIM58, SLC6A8, TAL1, SLC4A1, MIMS2, IGF2BP2, XK, FECH, MXI1, PPM1A, GMPR, ADIPOR1, DCAF12, YBX3, DMTN, TSPAN5, RNF10, SLC25A39, RIOK3, RBM38, RPIA, CDC34, AP2A1, EPB42, SLC1A5, UBXN6, SPTB, GATA1, GLRX5, RILP, TENT5C, GSPT1, UBE2H, SELENBP1, VCF1, HDGF, MPP1, SLC25A37, TMEM63B, MKRN1
Column: hip_buttsetal_firstlook_suppsep32024_bbae470.pdf-9-Symbol

Genes (30): LCN2, PPP3R1, EGF, CD300A, BDNF, EPO, INS, CEACAM8, YBX1, WFDC2, NPLOC4, LEP, PPBP, CDKN2D, GP5, TREML1, IGFBP2, ADIPOQ, YBX2, SMAP1, SAA2, PAPPA, PTPN6, NPPB, SPG21, TNFRSF1A, PF4, CPLX2, TXNDC5, ARL11
Column: hip_buttsetal_firstlook_suppsep32024_bbae470.pdf-10-Symbol

Paper: PMC11440091
